Source: Rummagene, which extracts columns of genes from supplementary tables. Genes are given as human symbols even where the study used another organism, and not in the table's order.

Genes (10): AKT1, CCND1, CTNNB1, EGFR, ERBB2, ESR1, KRAS, MYC, PTEN, TP53
Column: main.nxml-Table_1-Gene

Paper: PMC11999365
